Paper: PMC6944123 (part 2 of 2)
Source: Rummagene, which extracts columns of genes from supplementary tables. Genes are given as human symbols even where the study used another organism, and not in the table's order.

Column: peerj-08-8276-s005.xls-rofecoxib-Unnamed_0
Genes (113): SOD1, MAPRE2, CALCA, EPHA3, MMP3, CLU, ANXA1, NOX1, FABP4, ARHGAP29, GUCY1B1, LMX1A, EDNRB, AOX1, NAALADL2, COL14A1, COLEC12, CCL2, CDH2, NPAS3, MR1, NFASC, TNF, NCF1, CCL5, NOS2, AFDN, LHB, CDSN, SLC2A4, IL1B, CCL20, VCAN, RNF144B, PTGER3, FRZB, SERPINA3, IL6, PTGS2, KLF12, FOXD1, HPGD, CXCL1, TIMP3, C3, GATA3, PI4KA, CEACAM1, PML, CYP1A2, ADGRG6, RORC, PRRX1, ANXA9, TRIM17, MEOX2, HGF, ADAMTS8, SOCS3, SH2D1A, PTGIS, ANGPTL1, ANXA3, ADGRF1, PLAT, ZNF559, ALOX15B, CDH3, NQO1, FAIM2, CAT, RASA1, TMPRSS4, LIFR, MTA2, ETV5, PLA2G4A, SCD, NPR2, PTGS1, MAL, CX3CL1, MMP1, CACNA2D3, TAC1, NOS1, FLNB, EPHB6, TEAD4, TNC, POSTN, IL10, AGT, CCN2, TFRC, ANGPT1, CCL3, STAT3, TSPAN2, DSC1, SOD2, CRISP3, INSM1, NGF, ITGBL1, MBTD1, MEF2C, PLA2G2A, CXCL8, FAF1, SLC2A1, IL1RN, IL1A

Column: peerj-08-8276-s005.xls-Disodium_etidronate-Table_S15_The_genes_proteins_interact_with_Disodium_etidronate
Genes (17): RAP1A, FDPS, CASP3, RAC1, CSF1, RAB6A, RHOA, PON1, MAPK1, TNF, MAPK3, MGP, CASP9, HRAS, CASP8, CDC42, NR1I2

Column: peerj-08-8276-s005.xls-union_of_target_genes-Unnamed_0
Genes (1706): RPS6KB1, FOXA2, HSPB1, LARP4B, RSPH14, PLD1, TIMM8B, TMTC1, PPIL3, MYH6, ZNF148, SELENOF, BCL2L1, CFAP20, CYP2E1, MDH1B, SLC7A1, EMG1, SIRT1, CCNI, CASD1, MRPL20, SUPT4H1, DNA2, BLVRB, STAT6, ITGA1, HK2, RCC1L, ZDHHC1, IP6K1, CYP2D6, IFI30, PLA2G4A, CROT, MRPL53, RPL36A, DDIT3, DAD1, PDGFRB, EPG5, RABEPK, CRISP3, RBCK1, ANAPC1, UBE2G2, LIN37, PEMT, KLC2, WDR44, AKT1, MRPL1, IKBKG, FCER1A, SEC23B, SALL1, RAC1, SLC19A2, STYXL1, WEE1, P2RY1, PGRMC2, PREP, CPSF6, HAVCR1, TGFB1, RNF24, DPP7, TMPRSS2, ROCK2, PRKCI, NATD1, EMSY, CCNB1, WBP2NL, MASP1, MRPL41, THBD, RFC4, NRM, SKIC8, NPY, KLF9, MPRIP, ELK3, ANKRD45, FDPS, COL14A1, CYB5R4, IFNG, PLA2G2A, OPRK1, PIGN, DHCR24, JUN, CLCF1, U2SURP, PRKAR1B, NDUFB6, SEMA6D, BCL2, SLC4A7, GLS, GTF2H4, CEBPA, CYP1A1, MAP4K4, TMED10, CYP7B1, ANKS6, EAPP, MMP9, COL1A1, FN1, SPCS2, PEX11G, SRPRB, NFKBIA, BAD, CSK, SLCO2A1, PITX2, DEPP1, MAD2L1, ADNP, NHSL1, ZNF598, ATP8B1, PPARA, SNX13, FLAD1, TEX261, PTGR1, NR4A1, GPR31, PKD1L3, ST18, BACE1, MTRF1, RAD9A, DERL2, SCD, VPS26C, SLC25A26, PBX4, YTHDF3, CYP3A4, DYM, CDCA4, SOX7, KLF4, KLHL31, CCDC28A, SENP8, B3GNT7, ADAD1, KCTD8, HSDL1, TTC12, PRKRA, CDH3, PCK2, DNAJA2, TIMP1, COQ5, SLC27A4, IL18RAP, GTF2H1, ANGPT2, IL1A, BLOC1S3, TCHP, AQP2, JOSD1, CLTA, COMMD7, SOCS5, TRAPPC2, TAF12, MMP1, ZER1, NCDN, ZC3H13, NDUFAF4, CENPO, FBXW5, CHCHD10, NALF2, RPL30, TRPV1, EIF4EBP1, RPS24, ACLY, CHURC1, DECR2, BIRC3, ALDH1L2, POFUT1, TBC1D32, ZMYND12, RHOB, EFR3A, SLC5A5, GSTA5, SF3B6, NPM1, LBH, NFS1, IL18, PARP1, PML, SEC24A, CYP51A1, KIF6, VPS36, XYLT2, UQCRB, GALE, DIS3L2, FBN1, TRMT11, RASA1, MYDGF, PKP2, SLC25A42, TDG, BIRC5, ATOSB, SKP1, PPP2R5D, SLC7A5, CDC45, RPL27A, CALN1, STRN, ELMO1, DSC1, UVSSA, TMEM147, CBR1, RRAGA, LRRTM1, TOB1, NDUFA13, FBXO3, PSPH, ETFB, FBXW7, AGT, MMP8, NOXA1, DHPS, NFKB1, METTL1, PIGM, CWF19L2, CYP1B1, SH3BGRL3, RFC5, FZD7, FAAH, AOX1, SPDYA, AEBP2, CHRNB4, AKR1C3, MTR, POMP, TTLL2, NINL, TAC1, EIF3F, PEX11A, NUDCD2, COX4I1, HOOK1, ZEB1, PLIN2, ESD, SOCS3, GTPBP4, PRPF19, TTC33, SLC22A11, APIP, CIDEC, EGFR, RABGGTB, CASP9, LYN, SUFU, TBP, RBM15, ORC3, OARD1, UPRT, HMOX1, SSBP1, UBA52, BTG4, CCDC12, TTC39C, FAAP24, SMYD4, UGT1A1, SLC2A6, FEM1C, CCZ1, BCO1, STK40, RANBP1, PIK3CG, STMN4, RPS16, SLC22A6, DERL1, XPO5, FNBP1L, SPTSSA, RPL23, CYYR1, GORASP2, TRAK2, POLR2I, SEC22A, ACOXL, CARF, FBXO15, MMP10, PSMA5, PDE3B, SNX2, FDX2, ADGRF1, SLC16A3, FRYL, GPC4, HRAS, BAZ1A, MMGT1, ACOT1, TFF3, PTGR2, EPS15, ANAPC15, FKBP1A, CA1, CCR3, UGT1A8, ACRBP, EDN1, ZBTB44, UGT1A4, CIAO2A, FABP4, ARNT2, ANXA3, PAK1, OTUD3, TMCC2, PLEKHG7, FGF7, NINJ2, INTS1, VIM, YIPF3, ZFYVE28, ATP5PD, IL1RN, XPO6, UGCG, SLC12A1, TM2D2, PPP1R13L, SLC22A8, MAP3K8, TMEM229A, KIN, TMT1A, CEP41, ABCA3, ATOX1, NUP58, CDCA8, VASH2, CENPP, PI4KA, MGLL, ADHFE1, ALOX5, SLC19A1, IRF6, CCL3, ASNS, LMX1A, NR2F2, KANSL1L, GUCY1B1, CEP152, MRPS18C, IGF1R, ABHD14A, CCN2, PFDN1, XIAP, PTPN12, MAK16, CC2D1B, RPS3A, TFF1, BLOC1S1, XPNPEP1, ITGAM, PXDC1, F2RL1, UGT2A1, YDJC, ELP5, VWF, MLYCD, IFRD1, SLC47A1, VMP1, ENPP4, SASS6, PRDM10, THUMPD2, SLC2A8, TSC22D1, UPP1, SLC25A22, CPE, SCRG1, SLC23A2, EPAS1, HAUS7, GPR157, LETMD1, PTK2, RFK, ERMAP, DIO2, MMP2, WASF1, IRF7, EXOC1, AMD1, PAXIP1, ITGB2, CYB5R3, TBCA, PBRM1, IGF1, UBA5, ATP5F1E, PRPF40A, CDKN1A, FAM3C, UGT1A9, ZBTB14, NDUFS1, SPANXA1, SPATS1, PRKCE, APP, AKR1C4, RPS13, SIRT5, ETV7, PAPSS1, RAD18, SLC7A11, SYCP3, TSEN34, RPP14, SUPT16H, STAT4, NTMT1, SLAIN2, KBTBD7, GAPDHS, OXNAD1, SAFB, STARD3NL, PPP4R3A, IL7, FANCE, NDUFV2, EIF2B4, GK, TIPARP, PTAFR, SDF2L1, SMPD1, ITGBL1, PSIP1, CHMP3, SREBF1, RELA, ZBTB20, ZNF395, PSMG1, MASTL, ADIPOQ, PCK1, UTP18, FBXL18, UCP2, THRSP, PLXDC2, METTL2A, SLC2A1, COL19A1, TMEM60, ENOPH1, UGT1A6, GCG, VCAN, CDC42, TTLL7, EGLN3, COPS5, TRAPPC1, AQP1, VEGFA, CNPY1, IL18R1, HMCN2, FBXW2, TOMM22, C3, PRKCH, SNRPE, PPARD, MTX2, APOE, GADD45B, RPL12, MYOF, IQCH, NBN, TUBD1, ACAN, RAP1A, COL4A2, HSD17B7, INSIG1, NAT1, DYNLT3, TEAD4, TMEM218, TPD52L1, ETV5, SGK1, TNF, NOB1, PLAT, COLEC12, RPLP2, PEX19, TERB1, TRIP13, FAIM2, TMEM43, CHRD, PPP4R1, ME3, RNFT2, CAPN2, ABCC2, SETD7, NCBP3, MYOC, AMIGO2, HSPA8, MCFD2, USP36, TRUB1, CDK5RAP3, HDAC5, LYRM9, EIF1AD, TBL2, PLA1A, TTLL3, ADCK2, TOLLIP, ZCCHC24, RPS10, TECTA, PSMD7, CBS, ATP6V1F, RPL11, RAPGEF6, SERPINE1, CCL2, ATP5PF, TRABD, RORC, CHAC1, BHLHE40, NUFIP2, CDKN1B, CSF2, KCTD12, GLRX5, NPR2, SMAD7, UQCRQ, NOL8, TP53, TUBE1, ATF6, RPL23A, IL12A, MRPL9, SNRPA1, RHOA, ICAM1, FLII, PODXL2, UBR5, HSPB8, GHITM, IFI35, SLC38A12, CTSB, ALOX15B, FKBP2, MBP, NACC1, PLEKHM1, RPS18, TNC, HIF1A, CCN4, HSPA5, PTGES, CGB3, SRXN1, CKAP5, NFASC, POP1, ANGEL2, EIF2B1, PRP4K, CIMIP2B, COMMD9, LHFPL6, USP8, NDUFAF6, PRKN, MAP2K4, FASLG, COX7C, SLC3A2, SLC22A2, TMED2, ZNF277, CX3CL1, TJP1, PMS2, WDR62, CCDC83, NFKBIE, NDUFB10, MRPS7, SCAMP4, DNAAF1, BRIX1, LAMC1, RPL24, TMEM234, EMC6, TJP3, ATG10, NOL7, AKAP8L, CDH2, RBBP8, CHSY3, KLHL25, PRPF6, GSTM1, OSBPL11, RPL39, ASB6, TNFRSF1A, ANGPT1, PJA2, GATA6, RPS9, SLC40A1, GLIS3, DNAJC2, FAM221A, MTMR9, GSTA3, XBP1, GATM, UHRF1, CHRND, NT5E, ZBTB11, ACSF2, GCLC, HIP1, JUNB, IL11, ETNK1, GTF3C6, PLAU, SEPHS2, FUBP1, SLC25A19, LHPP, ARL14EP, KPNA5, YIF1B, MBNL1, FAM110A, ADORA3, REN, HACE1, OPCML, EDNRB, MCM5, SELENON, EXOSC5, AFG3L2, ECE1, YLPM1, CTH, PTGS1, ERCC2, TEK, NEK1, HEXB, BPNT2, STXBP2, INSM1, PON1, SPINT2, PLEKHF2, ALDH7A1, MED22, SLC25A29, PTGIS, PTGER4, IQCK, CDSN, SARS2, FOXP4, NRG1, ROMO1, MYBPC3, ORC6, ACTR10, MYC, SLC2A4, NUCLEOLIN, CXCL1, ACP1, IL12B, CDH1, MOCS2, REV1, ENO4, ACAD11, MAPRE2, GNPDA2, MAPDA, BDKRB2, NKX3-1, ZNHIT6, MTA2, DRC2, TAB3, CLMP, NOSIP, DDX39B, PDGFRA, DCPH1, RMI2, PAM16, ZNF438, TNFRSF21, SPRY4, NRCAM, ST3GAL5, DCTN3, CARS2, CRNKL1, NPAS3, PRL, IQGAP2, TLCD1, CCND1, CDK4, PHC3, ABCC6, SPNS1, CTNS, ECHDC3, PEX26, BCL2A1, CYP3A7, RNF145, DDX11, GATA4, BCL2L10, SON, CPVL, PPFIA1, GOSR2, ACAT1, ADAM10, PTGDR2, IL4, PPCS, HLTF, ANXA9, NOS2, RPL28, TAF1B, AKR1B1, DSTYK, TMEM237, M1AP, KCND1, IL18BP, FDXR, SLC2A2, AGPAT2, ARHGEF4, SLC18A2, HAT1, FAM193B, PPP1R7, HSP90B1, ZC3HAV1L, FEN1, SLC30A5, ITGB5, HSPG2, METTL5, ILK, GPATCH8, PTGS2, RTCB, EGF, WNT11, GSK3B, LIFR, SEM1, MAP7D3, P3H2, TMPRSS4, PNCK, CDK16, ARRDC3, LTA, MYG1, SMC3, GH1, MYO10, FOXN4, ERP27, RANGRF, NOP14, FOXQ1, KNG1, IL13RA1, RO60, GMFB, CSPP1, RMND1, TIMP3, NOX1, MED4, SNAI2, PANK1, JPH2, TNFSF11, S100A1, MDM4, GSKIP, MAPK3, ZBTB8A, TPCN1, ARHGAP20, UGT2B7, NEFL, CCNG2, SCARA3, NCF1, EPHB6, MAP3K4, PPBP, SMIM19, DST, TEX36, ARHGAP29, TBC1D10B, CYCS, PAIP1, CDKL1, CAST, POMC, COX17, P3H1, WAPL, CFAP52, ME1, CNPY2, IKBKB, ZMAT5, CASP8, CCL5, VKORC1, RPS23, COLEC11, GDAP1L1, DNAJB1, FAM151B, SPEF2, TGDS, POLR2H, LAMA5, MR1, TRIB3, ZC3HAV1, TMEM135, ACBD4, MCCC1, ABCC1, AFDN, NPPA, MINDY3, ISG20L2, COX14, SOD1, DDI2, ZNF750, TXNIP, PNO1, ARMC10, POLR2J, CYP19A1, PNRC1, RFX2, GALNT1, BTD, SLC25A16, CDC40, FRZB, GRPEL1, PARK7, UGGT2, ZBTB18, ALOX12, IMP4, ATP5ME, BRD8, CLSPN, UGT1A7, USP10, SCG3, MSMO1, IL6ST, RESF1, POLR1C, CBLB, CYSLTR1, DCAF11, SFI1, RAD23B, SELP, RAB6A, TGFBR3, SERPINB2, PUS7L, PABPN1, THAP1, PLA2G12B, CREBL2, MTRR, CABIN1, MKI67, MRPS11, LCORL, LIPG, YPEL3, HLA-E, CTNNBIP1, CYP2B6, IPO9, MIX23, CCNG1, MRPL38, PTRH1, OCLN, BBS5, CLPP, PEX16, RPS12, ACP5, RRM2, IPO5, NCBP2, SCAF11, RPL36, CXCL10, DIDO1, MGP, DNAJB13, DRG2, EGFLAM, CHST8, NDUFA5, PRDX4, RAN, ZNF559, SNX5, FGF10, SERPINA3, GDAP2, ESPL1, ABITRAM, ATG16L1, POMT1, SNRNP25, CENPW, SIGMAR1, LARGE2, ADCY6, ALKBH1, TSPAN7, ZCCHC14, GEMIN4, RPL14, IFT57, NET1, HM13, GSTT2, IL6, LPL, CCPG1, SEC16A, FOXD1, DNMT1, GSR, KARS1, DCAF13, ZBTB41, NDUFA1, APC, COQ9, NUDT14, YWHAE, GTF2H2, FOSL2, DTYMK, DUSP5, USB1, KLF12, LRRC42, IL10, ROPN1L, GDF15, NUMB, EPO, TTPA, TRAM1, NAV3, RNF185, EIF2A, LDLR, YOD1, VLDLR, FCF1, NGF, FBRSL1, HPGD, LAPTM4A, NME7, GNAS, SDHC, RPL7L1, RAD54L, NPR1, EPHA3, TIMM17A, PTPRT, TGS1, ENTR1, UROD, E2F3, RUNX1T1, JAKMIP1, ADAMTS1, SPG21, CRYL1, PPP1R15A, MYCBP, ANKRD13D, VMA22, COPZ2, MRPS22, SPARC, CASP1, ANKRD16, CGA, HSPA4L, ZFAND2A, COL18A1, FOS, CYP27A1, STAT5B, KIFAP3, NEDD9, AKIP1, HLA-G, DUSP1, CCND2, HARS1, POGLUT1, FGFR1OP2, SUCLG1, HPDL, TIMP2, DCAF12, HSDL2, PDSS2, VPS9D1, RPL38, ANXA5, CRYAB, STC1, SRP72, ALG13, PIGS, PYROXD1, CD99, CASP6, VGF, PAICS, LHB, GOSR1, YJU2B, FOXB2, TAF6L, TMSB4X, CYP1A2, SLC6A15, DHRS9, HLA-A, GLO1, XPO7, ADAMTS8, POMK, ARID1B, FBXO32, MMP14, BRPF1, PSMD5, ACOT7, NFIA, PSMD13, NQO1, ZC3H10, SNN, CYP27C1, DENND5A, PCNA, GAS6, NCOR1, HSBP1, EEFSEC, METTL22, TCF12, DPH2, MRPL48, ABCC3, PRTFDC1, DNAJC4, TMEM167A, COX10, ADGRB3, VPS28, RNF144B, NSMCE2, RNF114, BORCS5, TUBGCP3, GINS2, GART, BAG4, GPN1, SEC63, CXCL12, ATL3, PRKCB, CCL4, MRPS18A, IL17RD, WDR4, PTPRO, ACE, GPX3, DNAJC10, NCOA3, ATG3, ANKRD13C, PRRX1, IL17A, FBXO44, PCGF6, NUBP1, HLCS, ISLR2, PLPP6, CIB2, CSF1, KATNBL1, NAALADL2, CITED2, NKPD1, SYT12, RPL22, CCDC66, NELFCD, SRSF6, ZDHHC4, MEF2C, PSMG2, HSPA1A, ISCA1, COX6B2, ACP6, CEP85, ANTKMT, CTNNB1, CYB5A, CLIP3, PELI2, IL12RB2, SF3B2, CCNE1, TMIGD1, DYNC1I1, NR1I2, MEX3B, TNFSF10, RSL24D1, RPUSD4, WNT4, TENT5C, BIRC2, CNPY3, RACGAP1, MICOS10, CXCL2, TM9SF1, KPNA7, TIMP4, ZNF76, UBE2T, SKP2, F3, KATNAL1, AP2B1, TTYH2, TMX4, HAPLN3, GSTT1, RTF1, PHGDH, GET4, LPCAT3, IFT140, KIF14, MPO, SFXN4, MRPS6, DLG2, HOMER3, RAD9B, PGPEP1, UCHL1, AIMP1, TRAF2, LYRM7, STAT1, RIOX2, NFKBIB, THAP11, GNB1L, GLB1, GRSF1, CASQ2, VCAM1, KYAT1, NSL1, ATP8B4, PHF5A, CD44, SULT1A1, RAPH1, MBTD1, ZNF398, MED16, NSUN2, UTP15, DCXR, RPL34, CNEP1R1, GINS3, DHFR, ADAT3, EIF1AX, MRPL35, SYT4, LRRC23, PSMA8, RPL27, CCDC80, CTSD, SAP30BP, MRPL46, SLC67A1, CAPN1, NOS3, ZNF513, IL1B, PPCDC, VRK1, SETBP1, SPRN, SURF1, DLEC1, COL3A1, TTI1, METTL23, CKS1B, RPL18, VCP, POSTN, LSS, ROS1, BUB3, TXN, LDHA, PDIA4, VPS11, RUNDC3B, DZIP1, TLR3, TNFSF14, TMEM192, SH2D1A, RBFA, COL11A2, NSMCE4A, TGFB3, CAD, SLC9A3, HTT, GNRH1, RCN1, XDH, RAB9A, KIF21B, INS, CTU2, NDUFB2, SETD4, IL2, RP9, FTO, FAF1, INTS9, DERA, CHD1, PECAM1, EGR1, WDR36, METTL9, C1D, CXCL8, G6PD, MMP3, ANXA1, CCNF, AKR1C1, PPP4R2, FBH1, PKP4, TNFRSF19, SOD2, SNAPC3, ECSIT, TMEFF2, EPDR1, MDM2, BAX, MAEA, ADGRG6, PMEPA1, HIF1AN, MAPK7, SASH3, TFAM, FLNB, ZDHHC13, ATE1, STAT3, NUDT17, DUSP6, GBP1, MAML1, SCLT1, RPS19, PMAIP1, DOK6, TSPAN2, PSMB3, NDUFB11, ERP44, CA2, MRPS34, DCTN5, NDUFS4, MRPL4, IGFLR1, PNKP, CP, PHB1, CHRNB1, MRM2, GTF3C3, UBLCP1, NDUFA12, SSNA1, DPYSL3, STRBP, PSMA3, PIEZO1, UQCRH, EPHA6, MZT2B, SLC16A1, RUFY3, CLU, NFE2L2, EPN2, SLC22A12, RPS27A, NUAK1, UGT3A1, EIF3D, PON2, LPO, RXRA, SLC51A, MUC3A, CAMK2A, PFDN5, TCF7L2, YTHDF2, CYB5R1, NDUFA11, BDKRB1, SLC22A7, ACTA2, OLA1, VEPH1, CCDC126, ANGPTL4, C8B, PDCD10, MRPL10, NOS1, CCDC50, ATP5MF, SLC22A9, BTG1, HSF1, SPAG6, PGK1, NPEPL1, AGMO, RPS5, ARID5B, CEACAM1, TMEM242, VPS37A, IL1R2, DPCD, ARL4C, ENO3, SELE, GJA1, LEO1, ERH, ALPL, TFRC, LSM7, GET1, MEOX2, PTPMT1, PLGRKT, POC1B, SFXN2, MFAP3L, PTPN3, TTLL9, DOLPP1, SCO1, PLK2, FRS3, BMP2K, NPC2, YBX1, BTF3, SRD5A1, MRPL17, NECAP1, TSLIG1, NDUFB5, CAT, FAM222A, LEP, CRH, TIMM9, NSUN3, DEXI, BID, SCYL1, KERA, ARFGAP2, SGSM3, S1PR1, RLIM, SDCCAG8, UFL1, RNF7, DPH6, AVP, CISD1, ALB, GLUL, TRPA1, ILF2, GUCD1, MTMR10, NDUFS5, MAPK1, PATZ1, FDFT1, ZUP1, GLRX2, DAP3, CNPPD1, RAD54L2, ZCCHC9, PNPLA3, R3HDM4, PRPF18, MRPS30, PSMB4, MRPL18, EEF2K, EMC3, TFAP2E, ZC3H11A, ZNF142, FGF2, MMP11, RER1, PDP1, KCNJ1, TAX1BP3, TCF25, LAPTM4B, SLC7A7, FOXG1, COX16, LRRC59, CHP1, GCLM, POLR1H, TRIM16, GUCY1A1, MAL, UGT1A10, KPTN, SYCE2, OSBPL9, FOXRED2, LSM6, KIF1B, COL6A1, SEC61A1, TCEA2, GTF3C5, TRA2A, SOX18, S1PR2, TRMT2A, UGT1A3, NME1, SLC45A4, CALCA, GADD45A, TLR4, RBSN, RDH11, CACNA2D3, NDUFA8, CCL20, CSE1L, CFLAR, TSN, ELOVL2, ANAPC11, UEVLD, RPL10A, TMEM44, ANGPTL1, ISG15, CASP3, SLC22A1, ID1, KANK2, UQCC3, HSD11B2, SBF1, SCUBE2, NKTR, LGR4, KEAP1, TAF1A, SNRPD2, NUDT21, ERO1A, SLC10A1, TCF20, ARID1A, CDC73, CIAPIN1, MCAT, EIF2AK1, PIKFYVE, TEX47, RNF19B, HMGCS2, NDUFS3, DCAF7, SPATA18, HINT3, ADAM15, PAK1IP1, SELL, ABCB11, RABL3, EXOSC2, TPK1, RPS3, MOCS3, MRPL45, TSEN2, GHRL, ALG5, DDX1, ITGAE, AP3D1, CEP43, SERPINA1, VWA1, PPARG, ATXN1L, BAK1, CDK2, SLC35C1, HGF, ETHE1, PTGER2, DHDDS, THBS1, SAT1, FBXO41, GSS, GATA3, OTC, PTGER3, APOC1, RB1, GSTM2, SYVN1, TRIM17, CAPRIN2, AKR1C2, MAD1L1, MAP2K1
